Source: Rummagene, which extracts columns of genes from supplementary tables. Genes are given as human symbols even where the study used another organism, and not in the table's order.

Genes (8): MUC2, CAT, SOD1, HMOX1, CYBB, GPX2, GCLM, TXN
Column: main.nxml--Gene; main.nxml--Item
Caption: As shown in **Table 9**  Relative mRNA expression of antioxidant- and inflammation-related genes in the broiler chicken ileal mucosa on day 11CtrMUC2ZO1Claudin-2Nrf2GCLMCATSOD1GPX2GLRDXTXNHO-1NOX2IL-8

Paper: PMC7598137
